Paper: PMC8685657
Gene lists read by software from the paper's tables and supplementary files (Rummagene). Names were converted to human gene symbols, whatever the organism studied; row order is not kept.

Column: bsr-41-bsr20211577.nxml--Ribosomal_proteins
Caption: The link between RPs and cancer is clearly established in this review. **Table 1**  Expression of RPs in common human cancers with an emphasis on the targets involved in this deregulationRPS3RPS9, RPS15aRPS27RPL9RPS2, S3A, S4X, S5, S6, S8, S11, S12, S19, S23, S24, S27a, L3, L5, L6, L7, L8, L15, L18, L18a, L19, L28, L29, L31, L35, and P0RPS5RPSa, S7, S8, S12, S18, S24, L3, L13a, L18, L28, L32, and L35aRPL31RPS2RPS7RPS6, S6K, S14S16, S18, S19, S21, S24, L4, L5, L7a, L10, L19, L21L, L22L, L23a, L30, L32, and L37RPS15ARPL24RPL19RPL32RPS6, S19, L15, and L39RPL5RPS27LRPS9, S14, S27, S27L, L11 and L14RPS6KRPS3aRPL5, L11RPSA, S2, S4X, S5, S6, S20, S24, S27A, S8, L4, L5, L8, L11, L12, L21, L23a, L27, L27a, L30, L31, L35a, L36, L37a, L39L and P0RPS27ARPSARPL34P-RPS6RPL10RPL21RPS6KA2, S8, L26, L29, L34 and L39RPL15RPS13, L6RPL23RPS6RPS27, L13 and L23RPL11RPS3, S3A, S15A, S27L, L9, L19 and L34RPL3RPS29RPL22
Genes (25): RPS15A, RPL11, RPSA, RPL22, RPL9, RPL23, RPS29, RPS27L, RPS5, RPL31, RPL15, RPL34, RPL32, RPL10, RPS7, RPL19, RPS27A, RPL24, RPS2, RPL3, RPS27, RPS3, RPL5, RPS6, RPL21
